Paper: PMC3583404
Source: Rummagene, which extracts columns of genes from supplementary tables. Genes are given as human symbols even where the study used another organism, and not in the table's order.

Column: or-28-05-1551.nxml--Primer_name
Caption: BioTaq HS DNA polymerase (Nippon Genetics, Tokyo, Japan), 0.5 μM of the primer pairs (**Table I**)  Primer sequences for detection of mRNAsACTBGAPDHRPL13AHMBSB2MTBP
Genes (6): ACTB B2M GAPDH HMBS RPL13A TBP
